Paper: PMC2785460
Gene lists read by software from the paper's tables and supplementary files (Rummagene). Names were converted to human gene symbols, whatever the organism studied; row order is not kept.

Column: v1.xml-Table_1-Gene
Genes (6): ADRB2, GSTM1, GSTP1, MBL2, SERPINA1, TGFB1
